Paper: PMC13758394
Source: Rummagene, which extracts columns of genes from supplementary tables. Genes are given as human symbols even where the study used another organism, and not in the table's order.

Column: nn6c15740_si_001.pdf-4-Gene
Genes (10): CSTA CTSD HTRA1 IGF2 IGFBP3 LPL MGAT3 PGLYRP1 S100A7 TGM1
